Gene lists read by software from the paper's tables and supplementary files (Rummagene). Names were converted to human gene symbols, whatever the organism studied; row order is not kept.

Genes (20): CIITA SPATS2 DPY19L4 SLC5A11 RAB39B EIF4E1B BAALC ONECUT3 NSG2 TPTE LELP1 NMU SLC6A12 GOLGA6L2 ADCYAP1R1 NPC1L1 PALS1 LMTK1 SEZ6 PLGLB1
Column: fphar-11-00512.nxml--Gene_Symbol
Caption: a heatmap (Figure 4A). The top 10 up- or down-regulated mRNAs are listed in **Table 2**  The top 10 up-/down-regulated mRNAs in transcriptome microarrays (n = 3, Que vs Ox-LDL)DPY19L4MPP5SLC5A11CIITAHMP19SLC6A12ADCYAP1R1GOLGA6L2RAB39BNPC1L1TPTEBAALCLELP1NMUEIF4E1BONECUT3AATKSPATS2PLGLB1SEZ6

Paper: PMC7198817
